Gene lists read by software from the paper's tables and supplementary files (Rummagene). Names were converted to human gene symbols, whatever the organism studied; row order is not kept.

Genes (5): RACK1, SLC9A6, SLC9A7, SLC9A8, SLC9A9
Column: 41398_2023_2336_MOESM9_ESM.xlsx-Sheet1-Unnamed_1; 41398_2023_2336_MOESM8_ESM.xlsx-Sheet1-Unnamed_1; 41398_2023_2336_MOESM10_ESM.xlsx-Sheet1-Unnamed_1
Caption: of NHE6 and RACK1 that are not present in the SZ group (Supplementary Table **4**)  Supplementary Table 4

Genes (10): DLG4, GAPDH, RACK1, SLC9A6, SLC9A7, SLC9A8, SLC9A9, STX6, TGOLN2, VCP
Column: 41398_2023_2336_MOESM7_ESM.xlsx-Sheet1-Supplementary_Table_2_Antibodies_antisera_and_assay_conditions
Caption: Samples were denatured in sample buffer (**2**)  Supplementary Table 2

Paper: PMC9895429
